Source: Rummagene, which extracts columns of genes from supplementary tables. Genes are given as human symbols even where the study used another organism, and not in the table's order.

Genes (325): SYNM, PLPP1, MT1X, MIA, JAM3, CACNA1C, PRNP, RPS18, AHNAK, ZFP36, LGALS1, RPL23, TLN1, PTPRT, LRRTM4, RHOB, HSPA1B, CFL1, TIPARP, YWHAQ, CEMIP2, TCF7L1, SULF1, ZFP36L2, PCSK1N, EBF1, MT2A, CDKN1C, MT-ND5, RBBP8, TUBA1A, PDLIM7, TES, MYH11, ZEB1, NTRK3, MATN2, RTN4, PRKG1, SMOC2, ITM2C, SEMA5A, FLNA, A2M, KAZN, ACTA2, PDLIM3, DUSP1, TGFBR3, COL4A1, FOSB, GFRA1, PDLIM4, KRT5, MSRB3, ENTREP1, SORBS1, TCEAL9, RPS6KA5, VWA1, THBS1, IRF1, LMOD1, H2AZ1, FN1, ID4, COL4A2, GAS6, IQCJ-SCHIP1, SPTBN1, KLF12, SOCS3, IMMP2L, ADIRF, DENND5B, LDHA, RPL10A, TAGLN, COL9A3, GEM, NR2F2, ACTN4, SERPING1, MGST3, RORA, CNTN1, ACTG2, CSRP1, LAMB3, SNCG, KRT14, CRIM1, CEBPB, IRX3, RPL37A, FAT1, PTMA, KCNAB1, SPARC, MCAM, CAVIN1, ECRG4, YBX3, RPL8, RPS4X, DGKG, DPYSL3, KRT23, SAMD5, SFRP1, CSRP2, PCP4, SIPA1L1, NELL1, AUTS2, ACTN1, MT-CO2, MOXD1, NFAT5, PDLIM1, FAM184A, FBXO32, ARID5B, FHL1, LRP6, RBM25, MXRA7, MT-ND2, RPS3A, KIRREL1, PLXDC2, SPRED1, DLC1, RPS25, RPLP1, RPL18, RGS16, SOD1, JUND, LEPROT, AOPEP, SPARCL1, TPM1, KCNQ5, APBB2, ANTXR1, IER2, RBMS3, FBXL7, CD63, ITGA8, LHFPL6, DST, ANO6, SVIL, ARHGAP10, PIK3R1, KLHL29, ATP2A2, CD81, CDKN1A, TNS1, FHOD3, JUNB, TPST1, TMTC1, PPP1R15A, RPS21, SSBP2, VIM, SELENOM, IFITM3, MAP3K20, CEBPD, WIF1, VCAN, SRSF3, AQP1, CCN1, CRIP2, KTN1, CALM2, CELF2, MT-CO1, BMPR2, KRT17, LPP, PARVA, FHL2, TACC1, SSPN, EPS8, MT-ATP6, SH3BGRL, DTNA, PKM, MGP, KLF2, GSTP1, MYLK, SRSF7, RPL27A, EIF5, FERMT2, CRYAB, AKT3, GAPDH, LAMA3, EPB41L2, DSTN, S100B, CAV1, KCNMB1, PPIA, SEMA3C, PALLD, MT-ND1, ARPC5, RAI14, MT-CYB, SOX5, PNRC1, TUBB2A, DKK3, HMGB1, MAP1B, H3-3A, NTRK2, ZFHX3, MT1E, OSR1, GYPC, EIF4A2, MT-CO3, ROCK2, EGR1, PTMS, CCNL1, UBR1, EID1, PPP1R12A, ACTG1, RPL34, ATP2B4, CAVIN3, IGFBP5, PELI2, CMYA5, SAA1, MFGE8, PPP1R12B, MT-ND4, NUCKS1, C11orf96, SYNPO2, S100A6, NR4A1, RPL6, RPL3, TOB1, CCN2, ZFP36L1, CALD1, RPL5, GADD45B, LTBP1, SELENOW, HSPA1A, TANK, ACTB, ITPR1, JUN, HOMER1, EFEMP1, ITGB1, MYL6, CNN1, INPP4B, BCAM, SOD3, TPM4, NEXN, KIF13A, FBXO2, DMD, MID1, SNCA, TPM2, TUBB2B, EEF1A1, ARIH1, FOS, SYNE1, HSPB1, PTGFRN, PLD5, PLK2, RBPMS, MYL9, IGFBP7, PLCB1, PLN, CDH3, SORBS2, EDN3, TXNIP, PEBP1, SKP1, NFIB, FGFR1, TIMP3, MYO1E, PCSK5, GPC6, CPE, TGFB1I1, GALNT17, DLK1, CST3, LIFR, CD151, CDH19, LAPTM4A, PLPP3, PPP1R14A
Column: 13287_2024_3833_MOESM4_ESM.xlsx-Myoepithelial-Unnamed_0

Genes (365): FXYD5, NDRG1, RNASE1, PLPP1, IGFBP4, MARCKSL1, NECTIN2, TINAGL1, DLL1, BST2, EIF3L, ESAM, EGFL7, IGFBP7, CALCRL, CA4, RPL29, ASAP1, EPHX1, NUCB1, GAS6, ANO2, ENG, TPO, PDE7B, CALM1, PPIA, CD74, CAV2, IFI16, NHERF2, PIK3C2A, NES, RPL26, DAZAP2, HLA-DQA2, TMSB4X, ECSCR, ISG15, ARHGAP29, ST6GALNAC3, RPS3A, HES1, B2M, ATP8B1, LDB2, RAI14, GRB10, MSRB3, RAC1, LDHA, ABCB1, TMOD3, RAMP3, SELENOM, TNFSF10, UTRN, ELN, RHOC, CLIC3, IFI27, DDIT4, XAF1, EIF4G2, EBF1, TM4SF18, ELMO1, PECAM1, RPL34, RPL35A, CAVIN2, THSD7A, SNCG, HLA-A, TMEM88, HSD17B12, CRIP2, SYNE2, TMEM204, CD59, S100A6, HEG1, TSPAN18, RUNX1T1, A2M, FOS, EEF1A1, DEPP1, NT5E, TGFBR2, RASIP1, HDGFL3, JUNB, SPTBN1, ENY2, CD34, PPP1R14A, MGLL, ID1, FAM107A, PDGFD, THBD, F8, TACC1, TMTC1, MT2A, RPS23, IFITM2, TSC22D1, TAMALIN, HSPG2, SLC2A3, HLA-DPA1, CD93, NXN, PODXL, TRIOBP, PCGF2, HLA-E, SYNE1, FN1, FLI1, CD81, H3-3A, APBB2, RPS20, CD9, TM4SF1, LY6E, COX6C, PSMB8, EFNB2, GIMAP7, PSMA7, HLA-DRB5, EIF4B, RPL18, MMRN2, LRP11, RBMS3, GIMAP1, CASKIN2, FAU, HLA-DRB1, RPL3, RGCC, FKBP1A, CXCL12, SPARC, RPLP2, MYL12A, PRMT1, PLAT, GJA4, RPL10, COL15A1, IL6ST, RRAS, ETS2, SULF2, TNFRSF1A, CD200, SRP14, PRCP, CCDC85B, RPS27A, CDH13, RPS28, CCNY, RDX, MBNL1, RPS18, IL3RA, SPARCL1, GLUL, SLFN5, MT-ND5, RPS3, RPL32, VWF, RAMP2, HLA-C, TUBB, SNTG2, HLA-F, GSN, GUK1, PPP1R16B, PLPP3, NRP1, WASF2, INMT, CTSH, KLF4, GBP4, LTBP4, SELENOP, ECE1, TGM2, RPS24, VAMP5, TMSB15A, MT-ND2, VIM, PPFIBP1, LRMDA, LTC4S, SP100, NPDC1, SEMA3G, STMN1, CYYR1, RPL27A, HLA-B, CD320, FCHSD2, TXNIP, ENTPD1, ITGA9, RPS6, TCF4, EMCN, LIMS2, SERINC3, HYAL2, GNB2, EPAS1, NR2F2, CD151, EIF3K, FYN, FABP5, IFITM3, AKAP12, ELK3, ITM2A, LIFR, ITGA1, CD99, SH2D3C, IL33, LEPROT, PSMB9, ZEB1, MYL6, SELENOW, LAP3, SWAP70, VWA1, RPL23, GIMAP6, MT-ND4, EMP1, MGP, COL8A1, TMSB10, JAG1, RAPGEF1, KTN1, GNG11, BMPR2, DYNLL1, CLU, FLT1, SLC6A6, PGM5, BCAM, SNRK, SHANK3, TSPAN7, HLA-DRA, CAVIN1, RFTN1, RPS4X, RPS8, CAVIN3, LMO2, ITM2B, KCTD12, RPS15A, GIMAP4, CCDC68, TIMP3, PTPRB, AOC3, MT-ATP6, PIK3R3, SH3BP5, TEK, NACA, RUNDC3B, GNAQ, PLVAP, MECOM, CLEC14A, ID3, ADAM15, WNK1, SOX18, MEF2C, KLF3, NFIB, ADGRL4, PLEKHG1, PTPRM, KANK3, BTNL9, AKT3, S100A10, GPRC5B, CNBP, AHNAK, RASAL2, SEC11A, PTPN12, MRTFB, PALMD, CD63, PHACTR4, PTPRG, TIMP2, APOLD1, ERG, FGD5, RHOA, MYL12B, TAGLN2, CLDN5, MX1, CHURC1, RPS12, CAV1, SLCO2A1, LMCD1, ARHGAP31, ADIRF, RPL9, ACKR1, RPL11, JAM2, HMGB1, BRI3, PTTG1IP, PLS3, ARL15, STOM, AQP1, CPNE8, NUCKS1, KLF2, WARS1, ICAM2, DUSP23, IFI44L, PTMA, SOCS3, PLXDC2, RPL37, CNN3, RPS25, RPL7A, TNXB, GNAI2, RPL28, EMP2
Column: 13287_2024_3833_MOESM4_ESM.xlsx-Endothelial-Unnamed_0

Genes (454): PRRX1, CALM2, PSAP, VPS28, SASH1, LGALS3, FOS, WASF2, RPL36AL, EIF1, RND3, PDGFRL, COL6A1, NSMCE3, SEMA3A, REEP5, MXRA5, CALM1, MARCKS, AKAP12, TPST1, GLG1, RPL28, MGP, HLA-C, PCDH7, MMP2, ID3, ABCA10, COL6A2, OAF, BST2, S100A4, STMN3, IFI27L2, RPL29, TIMP2, GSTP1, RHOB, SMOC2, PSMB1, BOD1L1, PGRMC1, LPAR1, C11orf58, NNMT, TMEM109, OGN, DAB2, HMGB1, SOD1, NR3C1, EGR2, LTBP4, IER2, CCT4, RUNX1T1, SPART, UBE2E1, IFITM3, RPL7A, SELENOP, SUMO1, COL1A1, IRF3, ARHGAP10, GBP1, BSG, PDGFRA, HMGN2, EGR1, CCN5, GJA1, PCOLCE, TMEM50B, RPL26, IGSF10, LAMTOR5, FMO2, ABCA9, NAV3, SSPN, TIMM10B, TIMP3, CD63, C7, SERINC3, SPARCL1, CEBPZOS, LY6E, POP7, TCIM, SERTAD1, VCAM1, MYL9, HLA-B, S100A10, EPB41L2, CPNE3, FGFR1, VAMP2, TLN2, LTBP1, FN1, PRELP, VIM, MAFB, CNBP, CACNA1C, FXYD1, CEBPD, MT2A, GLT8D2, LUM, WDFY2, C3, SYNE1, ABCA6, DYNLL1, PTMA, DKK3, GPX4, KLF2, FGF7, TCF7L1, CDKN1C, C1R, MT1M, LPP, NAV1, DNAJB1, TRMT112, ROBO1, PDK4, TMCO1, HSPA1A, CD34, GSN, KAZN, NDN, LSM2, CPED1, SLC38A2, CRABP2, CD99, FRZB, ACTB, YIPF4, COL4A1, EPHX1, KDELR1, IGFBP7, ADIRF, DCN, RABAC1, HTRA1, F2R, SLC66A3, CALD1, C1orf21, FAU, SH3PXD2B, LTBP2, ABCA8, LHFPL6, SERPINE2, CXCL12, SNED1, FBLN5, EMP3, PLAC9, NRDC, ADAMTS1, DNAJC15, MXRA8, EBF1, AHNAK, FBLN2, MT-ND5, SERPINH1, ARLN, NR4A1, TAGLN2, FXYD6, EDA, DOK6, SPRY2, TMEM204, NFIC, FERMT2, LIMA1, PLAGL1, CLEC11A, TIMP1, LAPTM4A, MDK, WSB1, MRC2, TUBA1B, CST3, ADD3, OSTC, COL3A1, TNXB, FBLN1, PRSS23, ATP6AP2, NUPR1, TGFB1I1, RBMS3, RPS27L, TPM1, SRP14, CCN2, NME3, HNMT, STXBP1, NDUFS4, LGALS3BP, CFD, DDX24, SETD5, VCAN, RARRES2, DDIT4, RPL37, SLIT2, MT-ND4L, SERPINF1, H3-3A, GINM1, AKT3, TSPAN4, CAV1, ARHGAP42, NRP1, SYNPO2, SOCS2, HNRNPA0, TPBG, PRKG1, PKIG, MORF4L1, SH3BGRL3, SERPING1, GGT5, SELENOM, RAC1, SELENOW, EID1, PMP22, TSPO, RPL37A, GSTM3, ZBTB16, TMED1, LSP1, LAMA2, TMSB10, TCF7L2, ACTG1, FTH1, ANXA5, TMEM176A, MAP1B, DYNLRB1, PTN, C1orf54, PTEN, B2M, COL15A1, DUSP1, CFL1, COL4A2, BGN, RPL35, MICOS13, RPS29, DDR2, COL6A3, EGR3, CAMK2N1, MRPS21, DLC1, RPS8, TUBB, GOLT1B, IGFBP4, FAM13A, TBC1D5, RPL32, CRISPLD2, RPL35A, PTPRG, CAVIN3, MT-ND4, SEC62, FTL, NUCKS1, A2M, SELENOF, IFI27, MAPK10, CNOT2, SOD3, PLPP1, PLPP3, RHOJ, IGFBP6, DPT, PRNP, NR4A2, AR, NR1D1, NR2F2, SLC40A1, NTRK2, TACC1, ADAMTSL2, CACNA2D1, ZFPM2, C12orf57, OAZ1, LEPROT, SNX21, CLEC14A, MAP4K4, IGF1, PAM, NRIP1, NEGR1, FOSB, RPL24, CCDC80, FCGRT, PDGFRB, MGST3, PARVA, UBC, SFRP2, CCN1, PTMS, LGALS1, S100A6, ALDH1A1, RRAS, CYGB, OLFML3, ZEB1, SOCS3, JUND, FBN1, TNFSF10, CHCHD2, LAMC1, REX1BD, APLP2, GFRA1, NFIB, MPZL1, DCLK1, TFPI, APOE, GHR, FBXL7, C1S, JUNB, GLUL, CPE, CYP27A1, NR2F1, PLXDC2, CFH, RGMA, EFEMP1, SLC2A3, TSC22D3, ZFP36L2, TXNIP, HSPG2, ITM2B, RSPO3, FOXO3, PID1, COL1A2, NUCB1, LZTS2, APOD, SPARC, PGF, COL5A2, LAMA4, MTDH, TMEM205, MAN1A1, CHD9, PTGDS, ITM2A, TMEM263, EMP1, RORA, ADAMTSL3, BTG2, ARL6IP4, LARP6, SRPX, RPS11, PURA, CXCL14, LRP1, XRCC5, ARRDC3, JUN, MFAP4, HCFC1R1, RPS23, DDAH2, ISLR, PDLIM5, CYBRD1, SPTBN1, BICC1, S100A13, PTGES3, PLSCR4, CSTB, COX8A, TMEM47, PRKACA, RPS27, GDI2, MGST1, FOXP2, HLA-A, SPRY1, TUBA1A, PRDX6, CD81, ANGPTL1, CAMLG, LRIG1, ABI3BP, FAM3C, KCTD12, IGFBP5, TCEAL4, LDB2, CIRBP, GCC2, ATRAID, TCF4, LAMB1, OSBPL8, ZFP36
Column: 13287_2024_3833_MOESM4_ESM.xlsx-Fibroblast-Unnamed_0

Genes (9): NBL1, KRT15, ISG15, LGALS1, DLK2, BCAM, SERPINF1, FTL, MT1E
Column: 13287_2024_3833_MOESM5_ESM.xlsx-Ductal_1-Unnamed_0

Genes (21): APP, CXCL14, CIRBP, PNRC1, CALD1, DST, AKAP9, COL17A1, LAMB3, LIMA1, CLU, TXNIP, CCND2, SOX4, CAMK2B, BCAM, ID4, SERPINF1, KRT15, FOS, ALDH3A1
Column: 13287_2024_3833_MOESM5_ESM.xlsx-Ductal_2-Unnamed_0

Genes (64): EIF5A, POLR2L, NUCLEOLIN, KRT6A, PRDX1, RPL22L1, HSPE1, PSMB3, NDUFB2, NDUFS6, AQP3, TOMM40, COX7B, PHB1, NDUFAF8, FGFBP1, APRT, ATP5MC3, ACAT2, HES4, S100A10, SLIRP, MGST1, SNRPG, RAN, MICOS13, CLDN10, PSMB6, PSMA7, CCND1, SAT1, RANBP1, PGAM1, FABP5, POMP, CYCS, HSPA8, SRM, PPP1R14B, H2AZ1, C1QBP, RPS26, EIF4EBP1, PKM, NME1, CHCHD10, ANXA2, DCTPP1, HSP90AA1, S100A11, LSM4, PSME2, DBI, LY6D, GSTP1, MT1X, HNRNPA2B1, CYC1, ATP5ME, ATP5MC1, LDHA, YBX1, FDPS, MRPL12
Column: 13287_2024_3833_MOESM5_ESM.xlsx-Ductal_3-Unnamed_0

Genes (21): CLDN10, SAT1, KRT19, CEBPD, TSPAN1, ALDH3A1, ELF3, BTG1, ATP1B3, DEGS2, ZNF750, ITM2B, KLF5, TNFSF10, FXYD3, AKR1C1, NUPR1, DAPL1, AKR1C2, CEL, LY6D
Column: 13287_2024_3833_MOESM5_ESM.xlsx-Ductal_4-Unnamed_0

Genes (89): PFN1, SNRPG, ATP5MC1, TMSB4X, NUCLEOLIN, MCM3, CDT1, SLBP, EIF4EBP1, KLK5, ACAT2, NDUFS5, H2AZ1, HSP90AA1, PRDX2, LGALS1, PHB1, MSH6, PCLAF, POLD2, PEBP1, HSPD1, ATP5MF, SNRPE, STMN1, PPP1R14B, MCM5, HNRNPAB, PRKDC, KRT5, CALR, CAV1, HNRNPD, DNMT1, MRTO4, MCM6, NHP2, MCM7, PPIB, NOP56, SIVA1, YBX1, HSP90B1, CDK4, DUT, NME1, PCNA, CD320, HNRNPA2B1, CENPX, TMSB10, HELLS, DCTPP1, HMGB1, THBS2, CENPM, HOMER3, TK1, POLR2L, NT5DC2, RFC2, NUDT1, GMNN, LSM4, RAN, CTNNAL1, FGFBP1, MCM4, ENO1, PEG10, CFL1, GINS2, NDUFAF8, NDUFS6, FDPS, RBBP8, RANBP1, SRM, HSPE1, MARCKSL1, DEK, RPA3, LSM7, UQCRQ, KRT14, SNRPB, MT2A, NASP, GSTO1
Column: 13287_2024_3833_MOESM5_ESM.xlsx-Ductal_5-Unnamed_0

Genes (50): AGR2, CA9, PKM, GSN, SOX4, ARLN, DST, ENO1, CKB, WDR54, LGALS1, TMEM123, ALDOC, P4HA1, KRT15, IGFBP2, VIM, NDRG1, COXFA4L2, LAMB3, MT1E, PGK1, TPI1, SLC16A3, CIRBP, GAPDH, GPI, DARS1, SLC6A8, FAM162A, FOS, JUN, PDLIM1, LDHA, ACTG1, POLR1D, PGF, CEL, MKNK2, MIF, TMSB10, EIF1, FTL, BNIP3L, PNRC1, TMEM45A, DDIT4, S100A10, BNIP3, KRT18
Column: 13287_2024_3833_MOESM5_ESM.xlsx-Ductal_6-Unnamed_0

Genes (193): LBR, CEP70, PTMS, PIMREG, TTF2, NUF2, PTTG1, KIF14, BUB1, ANLN, EIF5A, UBE2C, PSRC1, CDC20, DCTN3, KIF20B, HNRNPDL, DYNLL1, TOP2A, NEK2, KIF20A, TEDC1, COX17, CENPF, ANP32E, KIF4A, KMT5A, UBALD2, SGO2, HSP90B1, PIF1, PARPBP, DEPDC1B, CCNB1, SPC25, HP1BP3, SFPQ, GPSM2, CENPE, GLRX5, TMPO, CCNF, MRPL51, MZT1, CENPN, C21orf58, DCXR, CENPW, UBE2S, DEPDC1, SACK1D, KIF15, CCDC18, MKI67, SGO1, CEP55, NUDT1, CDCA2, RAD21, PTMA, MAD2L1, HSP90AA1, HJURP, G2E3, CCT5, HMGB1, ARL6IP1, ZWINT, TROAP, CDC27, HMG20B, NMU, STMN1, CKAP2L, CDK2AP2, DDX39A, UBE2T, NDC80, TUBA1B, MXD3, PBK, DBF4, KNL1, BRD8, DEK, CNTRL, TACC3, AURKA, LMNB2, CKAP2, KIF11, MIS18BP1, HNRNPA2B1, CCNA2, GTSE1, TAGLN2, NDE1, NUCKS1, AURKB, HMMR, KIFC1, NCAPH, H2AX, NCAPD2, RACGAP1, BIRC5, NCAPG, CDK1, FDFT1, CBR3, TUBB, CLDN10, ASPM, HMGB3, HNRNPR, CDC25B, CCDC34, SPAG5, RBM8A, TK1, JPT1, TUBA1C, ILF2, EMC9, KIF2C, CENPA, REEP4, ACTB, TUBB4B, PGP, SMC4, KNSTRN, BUB1B, SNRPG, HSPA8, CENPM, CIT, PLK1, LMNB1, DTYMK, CALM2, PHF19, LGALS1, CDCA3, FGFBP1, HMGN2, KIF5B, TIPE1, NUSAP1, GOT1, ECT2, CALR, CKAP5, BUB3, PTGES3, SMC2, KIF23, FDPS, LSM5, HDGF, HMGB2, LMNA, CKS1B, RNF26, CDCA8, H2AZ1, CNIH4, PRC1, ARHGAP11A, INCENP, TPX2, KPNA2, TTK, CDKN3, LSM4, HNRNPA3, DLGAP5, PCLAF, FOXM1, MARCKS, PSME2, SUN2, RAN, DIAPH3, H2AZ2, SKA2, MT2A, KIF18A, PRR11, KIF22, CKS2, CCNB2, RANGAP1
Column: 13287_2024_3833_MOESM5_ESM.xlsx-Cycling_1-Unnamed_0

Genes (220): H3C12, H2AC20, SAC3D1, PSIP1, EXOSC8, SQLE, CBX5, ATAD5, CLSPN, BRCA1, SIVA1, H2AC4, RIF1, HSPA8, H2BC17, FEN1, GMNN, KPNB1, ATAD2, H4C5, PTMA, CARHSP1, USP1, RFC4, SPC24, RRM2, H3C7, DEK, SLBP, PGP, E2F8, H4C8, H2AC12, CHEK1, H1-3, HMGN2, MND1, BIRC5, TUBB, ANP32E, XRCC5, RPA3, CENPN, KIFC1, MXD3, TMPO, H3C2, TMEM106C, CACYBP, RANBP1, TOMM40, POLE3, SMC4, H4C3, NME1, EBP, LSM4, IER2, H2AZ2, TYMS, KIF20B, CENPU, MCM3, CENPM, CDCA4, H1-1, H4C4, NUCLEOLIN, H2BC3, TAF15, MRPL17, KIF11, H2BC9, H2AC15, FABP5, SNRPD1, CENPH, SRSF2, NCAPG, PAICS, H1-4, TUBA4A, TUBG1, SNRPB, RAD51C, RBBP7, DHFR, STMN1, SRSF7, TOP2A, ACAT2, H2AX, ANLN, FAM111B, SMC2, H3C3, CXCL1, MTHFD1, MCM5, H2BC14, LSM3, RNASEH2C, ANAPC11, DNMT1, HMGB2, H3C10, CHAF1A, H2AC6, PCLAF, POLD2, C21orf58, MDK, DNAJA1, CALR, DUT, CDK1, TRA2B, H2AZ1, NCAPD3, H2AC16, PSMC3, TTF2, CENPF, MAD2L1, CENPX, H3C8, TMEM97, ESCO2, LIG1, CKS1B, LMNB1, CDT1, KIF22, ORC6, ASF1B, HNRNPD, GINS2, CDCA5, CYCS, ATP5MC1, SMC3, CSE1L, HNRNPA3, PARP1, DNAJC9, H1-2, HELLS, H2AC11, H1-5, HES4, EIF4EBP1, RPL39L, AURKB, HSPE1, H2AC8, GGCT, PEG10, FAM111A, NDC80, RAD51AP1, IDH2, TPX2, NUDT8, CENPW, H2BC18, SRRT, SVIP, PBK, SRSF3, SUPT16H, PRKDC, TK1, MYBL2, UBE2T, HSP90AA1, DIAPH3, NUDT1, PKMYT1, TUBA1B, SNRPG, MCM4, MCM7, RRM1, SMC1A, MNS1, SPC25, ZWINT, PA2G4, RPA2, BTG3, FOXM1, H3C11, VRK1, PCNA, DTYMK, NOP56, CENPK, FUS, HMGB1, EZH2, H2AC21, MKI67, FANCI, CMC2, NUSAP1, SGO1, BRCA2, NASP, TUBB4B, SRSF10, CSRP2, IDI1, HNRNPAB, SSRP1, BARD1, CDC45, FBXO5, FDPS, RFC2, POLD3
Column: 13287_2024_3833_MOESM5_ESM.xlsx-Cycling_2-Unnamed_0

Genes (224): HMGN2, BARD1, H2AC8, RRM2, SRSF3, MGME1, H3C2, LMNB1, DIAPH3, TUBA1C, CTCF, IRX2, REEP4, TACC3, PIF1, RACGAP1, SGO2, SACK1D, MT2A, CCNB2, TTK, SMC4, DEK, CCNA2, NUDT1, H4C4, EXOSC8, CIT, CDCA2, SIVA1, MXD3, LSM3, DEPDC1, CENPW, SH3BP5, G2E3, MTRFR, H4C5, PTTG1, PHGDH, JPT1, NCAPD2, H2BC9, DTYMK, H2AC16, CDC25C, H4C8, H2AC15, H2AC6, ITGB3BP, NUSAP1, KIF14, H2AC4, RAD21, CDC25B, CKS2, H1-5, CDCA4, ANP32E, UBE2S, CBR3, CDC20, AURKB, ZWINT, RAD51AP1, CEP55, UBE2C, BMP4, POC1A, ECT2, PMF1, CKAP2L, FBXO5, APOLD1, SYT8, SKA2, KIF23, TPX2, AURKA, DLGAP5, BRD8, NCAPH, H2BC18, CCNB1, CDCA3, SPC25, MAD2L1, MRPL51, RNF5, ANAPC11, H1-1, HMGB3, DUT, DBF4, HMMR, TUBA1B, CENPE, IKBIP, BCL2L12, CENPM, AKR7A2, CENPK, GGH, H3C3, TUBB, CENPF, H4C3, RANGAP1, BUB3, SNRPB, TK1, GPSM2, BUB1B, H3C11, MKI67, BRCA1, PLK1, SPC24, KIF22, KNSTRN, FOXM1, DYNLL1, NDC80, UBB, KIF18A, CDCA8, ANLN, TEDC1, CDK1, HJURP, H1-4, CDKN3, CENPA, STMN1, NCAPG, PRR11, USP1, WEE1, KIFC1, DEPDC1B, UBALD2, H1-10, CMC2, MND1, KPNA2, DYNC2I2, ARHGAP11A, C21orf58, IER5L, H3C10, H2BC3, CCDC34, UBE2T, TROAP, CENPN, H2AZ2, H2AX, CKS1B, H1-3, PTMA, DDX39A, SGO1, ARL6IP1, HYLS1, NUF2, H2AC11, H3C8, CKAP5, RANBP1, DNMT1, SAP30, PIMREG, KIF11, TUBB4B, UBC, MIS18BP1, SMC2, H2AC12, PCLAF, SMTN, CCNF, HIRIP3, BUB1, SKA3, WSB1, CENPX, KNL1, CDK5RAP2, CKAP2, KIF2C, RBBP8, KIF20B, H3C7, PBK, HP1BP3, EMC9, TYMS, NEK2, ASPM, CALM2, NUCKS1, RNF26, MIS18A, H2AZ1, CDCA5, BIRC5, PSRC1, HNRNPDL, INCENP, PNRC2, PHF19, KIF15, TOP2A, KIF5B, HMGB1, TMPO, H1-2, KIF4A, H2AC20, KIF20A, TUBG1, SPAG5, HMGB2, GTSE1
Column: 13287_2024_3833_MOESM5_ESM.xlsx-Cycling_3-Unnamed_0

Genes (169): CLTB, GDF15, PERP, NR2F6, LGALS3, EZR, DEFB1, CSTA, RHOV, GCHFR, GPX2, BBLN, H2AJ, GLTP, MPZL2, RHCG, LRATD1, CLINT1, CST3, COMT, PDCD4, SCD, CLCA4, NUPR1, ARLN, KRT4, CSTB, HBEGF, AKR1C1, GIPC1, CAPS, BAG1, MDM2, SMAGP, MSMB, EFHD2, FAM3D, SAT1, CYP4B1, KRT6B, C19orf33, TMSB4X, LYPD3, MVP, SH3BGRL3, DSC2, ARL4D, ID1, CEL, CLCA2, SCGB1A1, AKR1C3, FXYD3, ANXA2, EHF, AKR1C2, LAD1, CIB1, JUNB, NOTCH3, JUP, AQP3, AQP5, SDC1, WFDC2, KRT6A, CTSD, ATP1B3, CEBPD, TACC2, TMEM238, CAPNS2, TP53I3, MGST2, S100A10, KLF3, SFN, F3, CALML3, TMEM40, LCN2, CLIC3, S100A2, COA3, ABLIM1, CLDN7, S100A6, DLG1, IL1RN, AGR2, CAPG, KLK11, TSPAN1, S100A14, BHLHE40, S100A11, SPINK5, TACSTD2, CDKN1A, DEGS2, CLEC2B, DAPL1, PGD, XBP1, KRT16, TUBA4A, PRDX1, SERPINB13, NDRG2, SERPINB3, FGFBP1, CLDN4, SUSD4, VAMP8, SERPINB1, SMIM22, PPDPF, ATF3, GSTP1, DBI, SPRR3, CYSRT1, RAB11FIP1, HEBP2, SERPINB5, MGST1, KRT13, FABP5, SELENOP, TCN1, KRT7, ITM2B, ELF3, NHERF1, SERF2, AHNAK, CAMK1D, SLPI, SPRR1B, S100A9, TXN, ZNF750, ANXA1, B4GALT5, DSP, CAST, MKNK2, TMEM213, LY6D, CTSC, GBP6, RAB25, KLF5, TMPRSS4, GJB5, CRABP2, CAPNS1, CXCL17, KRT19, PHLDA2, S100A8, MAL2, S100A16, TNFSF10, SERPINB4, HSPB1, GGT6, S100A4, IER2
Column: 13287_2024_3833_MOESM5_ESM.xlsx-Acinar-Unnamed_0

Paper: PMC11346288 (part 2 of 2)
